Source: Rummagene, which extracts columns of genes from supplementary tables. Genes are given as human symbols even where the study used another organism, and not in the table's order.

Genes (8): PRF1, RAG1, DOCK8, LRBA, PRKDC, MRTFA, PSTPIP1, TNFRSF13B
Column: 12865_2025_Article_752.nxml-Table_1-Gene

Paper: PMC12459024
